Source: Rummagene, which extracts columns of genes from supplementary tables. Genes are given as human symbols even where the study used another organism, and not in the table's order.

Genes (7): CRTC1, DLG4, GRIA1, GRIA2, GRIN1, MAPK1, SNAP25
Column: 41467_2025_65813_MOESM5_ESM.xlsx-Sheet1-HaloTag_KI_gene

Paper: PMC12606364
